Paper: PMC12696907
Source: Rummagene, which extracts columns of genes from supplementary tables. Genes are given as human symbols even where the study used another organism, and not in the table's order.

Column: 12885_2025_15280_MOESM1_ESM.xlsx-S1-Supplementary_Table_S1_List_of_differentially_expressed_genes_DEGs_identified_by_RNA-seq
Genes (1878): AADAC, ABAT, ABCA5, ABCB1, ABCB5, ABCC3, ABCD1, ABCG1, ABHD14B, ABLIM3, ABTB2, ACAT2, ACKR3, ACLY, ACP7, ACSBG1, ACSL5, ACTBL2, ACTG2, ACY1, ADAM12, ADAM19, ADAMTS1, ADAMTS10, ADAMTS14, ADAMTS15, ADAMTS7, ADAMTS8, ADAMTS9, ADAP2, ADCY5, ADCY7, ADGRB1, ADGRB2, ADGRF4, ADGRG1, ADGRG2, ADGRL3, ADM2, ADORA1, ADRA1B, ADRA2A, ADRA2C, ADRB2, AEN, AFAP1L1, AFAP1L2, AGR2, AGR3, AGRN, AHRR, AKAP19, AKAP6, AKR1B10, AKR7A3, ALB, ALDH1A1, ALDH1L2, ALDH4A1, ALDOC, ALKAL2, ALOX12B, ALOX15, ALOX5AP, ALOXE3, ALPL, AMDHD1, AMDHD2, AMH, AMIGO2, AMOTL2, AMPH, AMTN, AMY1A, AMY1B, AMY1C, ANGPT1, ANGPT4, ANK1, ANK2, ANKLE1, ANKRD1, ANKRD23, ANKRD24, ANKRD35, ANKRD36, ANKRD36C, ANKRD53, ANO2, ANXA6, ANXA8, ANXA8L1, AOC1, AOC2, AOC3, AOX1, APC2, APCDD1, APCDD1L, APLN, APLNR, APOA1, APOBEC3B, APOE, APOL3, AQP1, AQP3, AQP5, ARAP3, ARC, AREG, ARHGAP24, ARHGAP31, ARHGAP4, ARHGDIG, ARHGEF4, ARHGEF40, ARHGEF6, ARL4C, ARLN, ARMC3, ARMH1, ARMH4, ARRDC4, ARSA, ASB2, ASCC1, ASIC2, ASIC4, ASL, ASPG, ASPNAT, ATF3, ATG16L2, ATOH8, ATOSB, ATP10A, ATP10B, ATP2A3, ATP2B2, ATP6V1B1, ATP6V1C2, ATP8A2, ATP8B3, ATXN7L1, AVIL, AVPI1, AVPR1B, AVPR2, AXL, B3GALT1, B3GNT7, B4GALNT2, BAALC, BAAT, BATF2, BATF3, BBOX1, BCAR3, BCHE, BCL2, BCL3, BDH1, BDKRB2, BDNF, BEAN1, BEND4, BEND5, BEST1, BEST2, BEST4, BEX1, BGN, BHMT, BICDL2, BIK, BIRC3, BIRC7, BLNK, BLOC1S1, BLOC1S6, BMF, BMP1, BMP3, BPIFB4, BRINP1, BTBD19, BTBD3, BTD, BTNL9, C13orf46, C14orf132, C16orf86, C19orf38, C1orf162, C2CD4C, C2orf66, C3, C3orf80, C4orf54, C5AR1, C6orf15, C6orf163, C6orf52, C7orf57, C9orf152, CA3, CA9, CABP1, CACNA1E, CACNA1H, CACNG7, CADM2, CADPS, CALCA, CALHM3, CALHM5, CALML6, CALY, CAMK4, CAPG, CAPN9, CAPS, CAPSL, CARD11, CARD9, CARMIL2, CASP14, CASR, CASS4, CASTOR1, CATSPER1, CAV1, CAVIN1, CAVIN3, CBARP, CBLL1, CBLN2, CBY3, CCDC136, CCDC137, CCDC146, CCDC152, CCDC160, CCDC170, CCDC187, CCDC30, CCDC61, CCDC62, CCDC74A, CCDC85A, CCDC89, CCIN, CCL2, CCL20, CCL26, CCL5, CCM2L, CCN4, CCND1, CCNYL1, CD151, CD164L2, CD177, CD22, CD276, CD300LB, CD34, CD37, CD38, CD40, CD44, CD55, CD69, CD70, CD82, CDA, CDC25B, CDC42EP1, CDC50A, CDH12, CDH23, CDH26, CDHR1, CDK15, CDKL3, CDKN2AIP, CDKN2B, CDKN2D, CDSN, CEBPA, CEBPB, CEBPD, CEL, CEMIP, CENPI, CES4A, CFAP100, CFAP119, CFAP126, CFAP206, CFAP276, CFAP45, CFAP53, CFAP54, CFAP61, CFAP70, CFAP73, CFAP77, CFAP90, CFB, CFH, CFI, CGB1, CGB2, CGB3, CGB5, CGB8, CGNL1, CH25H, CHAD, CHCHD6, CHD5, CHGA, CHI3L1, CHODL, CHRM4, CHRNA1, CHST1, CHST12, CHST2, CIITA, CILP, CIMAP3, CIMIP2C, CITED1, CITED2, CKLF, CKLF-CMTM1, CKMT2, CLCN1, CLCNKA, CLDN1, CLDN16, CLDN2, CLDN3, CLDN7, CLGN, CLIC3, CLIC5, CLN8, CLSTN2, CLU, CMBL, CMKLR1, CMPK2, CMTM3, CNFN, CNGB1, CNKSR1, CNN1, CNPY4, CNTFR, CNTN1, CNTNAP1, COCH, COL11A1, COL13A1, COL16A1, COL18A1, COL1A1, COL1A2, COL21A1, COL23A1, COL25A1, COL27A1, COL28A1, COL2A1, COL3A1, COL4A5, COL4A6, COL5A1, COL5A2, COL6A3, COL7A1, COL8A1, COL9A2, COLGALT2, COMMD4, COMMD5, COMTD1, CORIN, CORO1A, CORO6, COTL1, COX7C, COXFA4L3, CP, CPAMD8, CPE, CPLX1, CPLX3, CPM, CPQ, CPXM2, CRB2, CREB3L1, CREB5, CRIP1, CRLF1, CSDC2, CSF1, CSF1R, CSRNP3, CST6, CTH, CTHRC1, CTNND2, CTSF, CTSS, CTSV, CX3CR1, CXCL1, CXCL10, CXCL12, CXCL14, CXCL2, CXCL3, CXCL5, CXCL6, CXCL8, CXorf49, CXorf49B, CYB561D2, CYBA, CYGB, CYP1A2, CYP21A2, CYP24A1, CYP26B1, CYP27B1, CYP4B1, CYP4F11, CYP4X1, CYS1, CYTIP, DAAM2, DAB2, DAPK1, DAPL1, DAW1, DCDC1, DCDC2B, DCLK2, DDC, DDIT4, DDIT4L, DDN, DDX21, DEFB4A, DEFB4B, DEGS2, DENND3, DENND6B, DEPP1, DERL3, DHRS1, DHRS3, DIAPH2, DIO2, DISP2, DIXDC1, DKK1, DKK2, DLGAP1, DLX2, DMBT1, DMBX1, DMD, DMGDH, DNAAF1, DNAH10, DNAH12, DNAH3, DNAH7, DNAI1, DNAI7, DNAJB13, DNAJC15, DNAJC2, DNAJC22, DNALI1, DNASE1L1, DND1, DNM1, DNMT3B, DNPH1, DOCK2, DOK3, DPF3, DPP4, DPYSL3, DQX1, DRAXIN, DRC5, DSCAML1, DSE, DUOXA1, DUSP19, DUSP2, DUSP23, DUSP3, DUSP4, DUSP5, DYNLT4, DZIP1, EBI3, ECEL1, ECM1, EDAR, EDIL3, EDN1, EDNRA, EDNRB, EFCAB12, EFEMP1, EFEMP2, EFNA4-EFNA3, EFNB3, EGFL6, EGR2, EGR3, EHBP1L1, EIF4E1B, EIF4E3, ELAPOR2, ELMO1, ELP5, EMID1, EMP1, EMP2, ENAH, ENDOU, ENG, ENKUR, ENO2, ENTPD3, ENTPD8, EOMES, EPAS1, EPHA3, EPHA5, EPHB2, EPHB6, EPHX2, EREG, ERICH3, ESF1, ESM1, ETS1, ETV1, ETV4, ETV5, ETV7, EVPLL, EXOC3L4, EXPH5, EXTL2, EYA2, F2R, F3, FADS2, FAHD2A, FAM124A, FAM167A, FAM194C, FAM216A, FAM229B, FAM24B, FAM3C, FAM43A, FAM43B, FAM81B, FAM89B, FANK1, FAP, FAS, FAT2, FBLN2, FBN1, FBXO15, FBXO2, FBXW10, FBXW10B, FCGBP, FCMR, FCRL6, FER1L5, FFAR4, FGF2, FGF22, FGF9, FGFBP1, FHAD1, FHOD3, FIBCD1, FJX1, FKBP10, FKBP1B, FKBP7, FLI1, FLNC, FLRT2, FLRT3, FMC1, FMN1, FMO4, FMO5, FN1, FNDC11, FNDC4, FNTB, FOLR1, FOLR3, FOSB, FOSL1, FOXB1, FOXD4, FOXD4L1, FOXD4L4, FOXE1, FOXF2, FOXJ1, FOXS1, FPR1, FREM1, FRMPD1, FRMPD2, FRRS1, FST, FTCD, FTCDNL1, FTH1, FUCA1, FUOM, FXYD2, FXYD3, FXYD5, FXYD6, G0S2, GAB2, GADD45A, GADL1, GAL, GAL3ST3, GALNT14, GALNT8, GAMT, GAREM1, GARIN1B, GAS1, GAS6, GAS7, GASK1B, GATA2, GATA5, GCHFR, GCK, GCM1, GDA, GDF15, GDF6, GDNF, GDPD2, GFPT2, GFRA1, GGT5, GGT6, GIPC3, GIPR, GJA1, GJB2, GJB5, GJB7, GK, GLIPR2, GLYCTK, GNA15, GNG2, GNG7, GOLGA7B, GOLGA8N, GOLGA8O, GPA33, GPATCH4, GPC2, GPC5, GPER1, GPNMB, GPR132, GPR141, GPR15LG, GPR162, GPR17, GPR35, GPR68, GPR84, GPR87, GPRC5A, GPRC5B, GPRIN3, GPSM3, GPX3, GRAMD4, GREB1L, GRID1, GRIK2, GRIK5, GRIN2B, GRIN2D, GRK3, GRM1, GSN, GSTT2, GSTT2B, GUCA2B, GUCY1A1, GUCY1B1, H1-0, H2AC13, H3C14, H3C15, HAND1, HAPLN1, HAPLN3, HAVCR2, HCAR2, HCK, HCN1, HECW1, HEPHL1, HES1, HEY1, HEY2, HHAT, HHIP, HIGD1B, HIVEP3, HLA-DMA, HLA-DPB1, HLF, HMCN1, HMG20B, HMGA1, HMGCLL1, HMGCR, HMGCS1, HMOX1, HNMT, HOGA1, HOXB9, HOXC13, HOXC8, HP, HPCAL4, HPD, HPGD, HPN, HPX, HRH4, HRK, HS3ST5, HSD17B8, HSF4, HSPA2, HSPB7, ICAM1, ICAM2, ID2, ID3, ID4, IDH2, IDO1, IDUA, IER3, IFI16, IFI27, IFI27L1, IFI27L2, IFI44L, IFI6, IFIT1, IFIT3, IFITM1, IFNL1, IFNL3, IFRD1, IGDCC4, IGF1, IGF2, IGFBP5, IGFBP6, IGFBP7, IGFL3, IGFN1, IGSF3, IGSF9, IL12A, IL15RA, IL17C, IL17F, IL18, IL19, IL1A, IL1R1, IL1R2, IL1RAPL2, IL20RA, IL22RA1, IL32, IL4I1, IL4R, IL6, ILDR2, INHBA, INHBC, INHBE, INPP4B, INSM1, INSYN2B, IRAK1BP1, IRAK2, IRAK3, IRX5, ISLR, ITGA11, ITGA5, ITGAM, ITGB2, ITGB3, ITGB6, ITIH5, IVNS1ABP, IZUMO4, JAK3, JAKMIP2, JDP2, JPH2, JUP, KANK4, KANTR, KBTBD12, KCNA7, KCNAB2, KCNAB3, KCNB1, KCNE1, KCNE3, KCNH3, KCNJ12, KCNJ13, KCNJ14, KCNJ16, KCNJ2, KCNMA1, KCNN1, KCNN4, KCNQ4, KCNV1, KCTD7, KDELR3, KDR, KIF12, KIF21B, KIF6, KISS1R, KLF10, KLF15, KLF5, KLHDC9, KLHL32, KLHL4, KLK10, KLKB1, KREMEN2, KRT15, KRT4, KRT78, KRT81, KRT83, KRT86, KRTAP5-2, KSR2, LAD1, LAMA1, LAMA3, LAMA4, LAMB1, LAMB3, LAMC2, LAMP3, LBH, LCA5L, LCK, LCN2, LDHD, LDLR, LDLRAD1, LDLRAD2, LDLRAD4, LEMD1, LFNG, LGALS1, LGALS4, LGMN, LGR5, LGR6, LHX1, LIAS, LIF, LIMA1, LIMD2, LIMS1, LIX1, LMCD1, LMNB1, LMNTD2, LOC102723475, LOC102724334, LOC400499, LOC730098, LOXL1, LOXL4, LPAR3, LPCAT2, LPXN, LRATD1, LRATD2, LRMDA, LRP1, LRP2BP, LRP4, LRRC15, LRRC17, LRRC37B, LRRC45, LRRC4B, LRRC69, LRRC7, LRRC74B, LRRN4CL, LRRTM3, LRTM3, LSP1, LST1, LTA, LTB, LTBP1, LTBP3, LTBP4, LTC4S, LTF, LY6G5C, LY6G6C, LY6G6F-LY6G6D, LY6K, LY75-CD302, MAB21L3, MAB21L4, MACROD2, MADCAM1, MAFK, MAG, MAGEB17, MAGI3, MAGIX, MALL, MAN1A1, MAP10, MAP1B, MAP1LC3C, MAP2, MAP3K7CL, MAP7D2, MAPK10, MAPK15, MAPK8, MARCHF4, MARCKS, MARCKSL1, MASP1, MATR3, MB, MB21D2, MBNL2, MBOAT2, MCEMP1, MCOLN2, MCU, MDFI, MDM4, MED29, MEFV, MEGF10, MEGF6, MELTF, MEOX1, MET, METTL9, MFAP2, MFSD2A, MFSD2B, MFSD6, MFSD6L, MGLL, MGST1, MICB, MILR1, MISP3, MITF, MIX23, MLLT11, MME, MMP1, MMP10, MMP11, MMP13, MMP14, MMP2, MMP23B, MMP28, MMP7, MOBP, MOK, MORN3, MOXD1, MPND, MPPED2, MRC1, MRC2, MRNIP, MROH6, MSC, MSR1, MST1, MST1R, MT1F, MT2A, MTCL3, MTMR11, MTNR1A, MTURN, MUC22, MUC3A, MUC4, MUC5AC, MUCL3, MVK, MX1, MXRA8, MYADM, MYBPHL, MYCL, MYCN, MYEOV, MYH3, MYL9, MYLK2, MYO15B, MYO3B, MYO7B, MYOM3, MYPN, MYZAP, NAALAD2, NAALADL2, NACAD, NAMPT, NATD1, NAV2, NAV3, NBPF19, NCCRP1, NCDN, NCF1, NCK1, NCK2, NCKAP5, NCMAP, NCOA7, NDST3, NDUFAF2, NEB, NECTIN4, NEDD8-MDP1, NEDD9, NEK7, NES, NEURL1B, NEURL3, NEUROD2, NFAM1, NFATC2, NFE2, NFKB2, NFKBIE, NHSL2, NIBAN1, NICN1, NID1, NID2, NIFK, NIPAL4, NKAIN4, NKAPD1, NKD2, NKPD1, NLGN3, NLRC4, NLRC5, NLRP9, NME3, NME8, NMUR2, NNMT, NOD2, NODAL, NOG, NOS1, NOTUM, NOX4, NOXA1, NOXRED1, NPAS2, NPAS3, NPC1L1, NPFF, NPIPA5, NPIPA6, NPIPA7, NPIPA9, NPIPB11, NPIPB2, NPIPB4, NPIPB6, NPIPB8, NPIPB9, NPNT, NPR3, NPTX1, NPY1R, NPY4R, NPY4R2, NR1D1, NR1I2, NR2F1, NR4A3, NRAP, NREP, NRP2, NRSN2, NSRP1, NT5E, NTM, NTRK2, NTSR1, NUDT8, NWD1, NYAP1, NYAP2, OAS2, OAS3, OASL, OBSCN, OLFM1, OLFM3, OLFML2A, OLFML2B, OLFML3, OLIG3, OPN3, OPN4, OR12D2, ORAI2, ORM1, OVGP1, OVOL3, OXTR, P2RX6, P3H2, P3H3, P4HA3, PADI1, PADI2, PADI3, PALM2AKAP2, PALMD, PAMR1, PAOX, PAPLN, PAPPA, PAQR6, PAQR8, PAX6, PBXIP1, PCDH15, PCDH17, PCDH18, PCDH9, PCDHAC1, PCDHGB7, PCDHGC3, PCDHGC4, PCDHGC5, PCED1B, PCK1, PCOLCE, PCP2, PCSK9, PCYOX1L, PDE11A, PDE3A, PDE4A, PDE4B, PDE6G, PDGFRB, PDLIM7, PDPN, PDZK1, PDZK1IP1, PECAM1, PEX10, PGAP3, PGCKA1, PGGHG, PHF21B, PHF24, PHGDH, PHLDA1, PHLDB1, PHOSPHO1, PHTF1, PHYHIPL, PI16, PI3, PIERCE1, PIK3AP1, PIP5KL1, PITX1, PIWIL4, PKIA, PLA2G4B, PLA2G4C, PLAC1, PLAC8L1, PLAT, PLAU, PLCB4, PLCD1, PLCG2, PLCL1, PLCL2, PLD5, PLD6, PLEK2, PLEKHA4, PLEKHB1, PLEKHG4B, PLEKHN1, PLEKHS1, PLIN5, PLK3, PLK5, PLOD1, PLPP4, PLTP, PLVAP, PLXNA4, PMEPA1, PNCK, PNMA3, PNMA6A, PNMT, PNPLA3, PORCN, POTEG, PPARGC1A, PPIF, PPM1E, PPM1J, PPP1R14D, PPP1R15A, PPP1R18, PPP1R3C, PPP1R3G, PPP4R4, PRAP1, PRCP, PRDM1, PRDM12, PRELID3A, PRELP, PRIMA1, PRKAG2, PRKCG, PRLH, PROC, PROCR, PRODH, PROK1, PROSER2, PROX1, PRPF38B, PRR15L, PRR22, PRR29, PRRT3, PRRX1, PRSS2, PRSS27, PRSS53, PSCA, PSD, PSD3, PSG1, PSG11, PSG2, PSG3, PSG4, PSG5, PSG7, PSG8, PSG9, PSMB9, PSTPIP1, PSTPIP2, PTAFR, PTGDR2, PTGDS, PTGER2, PTGES, PTGES3L-AARSD1, PTGS2, PTHLH, PTK2B, PTMS, PTN, PTPN5, PTPRB, PTPRC, PTPRD, PTPRH, PTPRQ, PTPRR, PTRH1, PTX3, PWWP3B, PYCR3, PYGM, QPCT, QPRT, QRFPR, R3HDM4, R3HDML, RAB11FIP4, RAB15, RAB26, RAB27B, RAB38, RAB3B, RAB3IL1, RAB41, RAB42, RAC2, RAMP1, RARB, RARRES1, RASA3, RASD1, RASGEF1B, RASL10B, RASSF1, RASSF10, RASSF2, RASSF9, RBM12, RBM27-POU4F3, RBP1, RBP2, RCAN3, RCBTB2, REC8, REELD1, RERG, REV3L, RGS16, RGS4, RGS5, RGS6, RHPN1, RIC3, RIMS3, RIPOR1, RND2, RND3, RNF121, RNF145, RNF146, RNF182, RNF207, RNF25, RNF6, RNMT, ROR2, ROS1, RPGRIP1, RPL23, RPL31, RPS21, RPS26, RRS1, RSAD2, RSL1D1, RSPH10B2, RSPH4A, RSPH6A, RSPO2, RSPO3, RSPO4, RTBDN, RTN2, RTN4RL2, RTP4, RUSF1, S100A3, S100A5, S100A7, S100A7A, S100A8, S100A9, S1PR1, SAA1, SAA2, SAA2-SAA4, SAA4, SACK1C, SACK1E, SAMD14, SAP25, SAT1, SATB1, SBK1, SBNO2, SCART1, SCD, SCG2, SCGB1D2, SCIN, SCN11A, SCN2B, SCN3B, SCN9A, SCNN1B, SCNN1G, SCRN2, SDS, SEC14L2, SEC16B, SECTM1, SELENBP1, SELENOM, SELENOP, SEMA4F, SEMA5A, SEMA5B, SEMA6D, SENP3, SEPTIN4, SERPINA3, SERPINA9, SERPINB5, SERPINB7, SERPINB9, SERPINE1, SERPINE2, SFRP1, SFRP2, SFRP4, SFTPD, SGCD, SH2B2, SH2B3, SH2D5, SH2D6, SH3BP1, SH3PXD2A, SH3RF3, SHANK2, SHB, SHE, SHISA9, SHISAL1, SHOC1, SIDT1, SIGLEC15, SLAMF8, SLC12A3, SLC12A8, SLC14A1, SLC14A2, SLC15A2, SLC15A3, SLC16A12, SLC16A2, SLC16A3, SLC16A8, SLC1A1, SLC22A2, SLC22A3, SLC22A31, SLC24A3, SLC25A48, SLC26A2, SLC26A7, SLC26A9, SLC27A2, SLC27A5, SLC28A3, SLC2A12, SLC2A6, SLC33A2, SLC35F1, SLC35F3, SLC36A1, SLC37A4, SLC38A4, SLC38A5, SLC38A8, SLC39A8, SLC3A2, SLC40A1, SLC43A1, SLC43A2, SLC43A3, SLC44A5, SLC46A2, SLC47A2, SLC49A3, SLC4A1, SLC4A5, SLC4A8, SLC5A4, SLC5A5, SLC67A1, SLC6A12, SLC6A13, SLC6A16, SLC6A20, SLC6A3, SLC7A3, SLC9A3, SLCO1B1, SLCO2A1, SLCO2B1, SLCO4A1, SLCO4C1, SLIT3, SLITRK1, SLITRK6, SLN, SLX1A, SLX1B, SMAD3, SMARCD1, SMIM10L2A, SMIM10L2B, SMIM43, SMN1, SMOC1, SMOC2, SMPD3, SMPDL3B, SMTNL2, SNAI1, SNAPC1, SNCB, SNN, SNRPD2, SNURF, SOCS2, SOCS3, SOD3, SORBS1, SORBS2, SORBS3, SORCS1, SORCS2, SOST, SOX4, SOX5, SOX6, SOX9, SP6, SPACA6, SPAG4, SPANXN3, SPARC, SPATA31E1, SPATA32, SPATA46, SPATA9, SPDEF, SPEG, SPEM2, SPEM3, SPHK1, SPIB, SPINT1, SPIRE1, SPMIP4, SPRED3, SPRY4, SPSB1, SPSB4, SPTB, SPTLC2, SPTSSB, SQSTM1, SREBF1, SRGAP3, SRMS, SRPK3, SRPX2, SRRM5, SSC5D, SSUH2, ST6GAL2, ST6GALNAC1, ST6GALNAC5, ST8SIA5, STAC, STAC2, STARD4, STARD8, STAT4, STAT5A, STC1, STEAP1, STEAP3, STEAP4, STK10, STK32A, STMN1, STRA6, STUM, STX11, STXBP6, STYXL2, SULT1A1, SUSD2, SV2A, SVOPL, SYCP2L, SYNE1, SYNJ2BP-COX16, SYNPO2L, SYT10, SYT5, SYT8, SYTL1, SYTL5, TAC3, TACR2, TAF2, TAMALIN, TANK, TAS2R5, TAT, TAX1BP3, TBC1D16, TBXAS1, TC2N, TCF7, TCIM, TCN2, TEKT1, TEKT2, TEKT4, TEKTIP1, TENM4, TENT5C, TEX101, TGFBI, TGFBR1, TGIF2-RAB5IF, TGM2, TGM4, THAP9, THBS3, THEMIS2, THRSP, THSD4, THSD7A, TIAM2, TIGD3, TIMM8B, TINAGL1, TK2, TLCD3A, TLE6, TLL1, TLL2, TLR4, TM7SF2, TMCC2, TMED7-TICAM2, TMEM100, TMEM107, TMEM119, TMEM125, TMEM129, TMEM141, TMEM14A, TMEM151A, TMEM154, TMEM163, TMEM178A, TMEM178B, TMEM225B, TMEM236, TMEM37, TMEM45A, TMEM92, TMPRSS15, TMPRSS2, TMSB15A, TMT1A, TMTC1, TNF, TNFAIP2, TNFAIP3, TNFAIP6, TNFRSF11B, TNFRSF13C, TNFRSF14, TNFRSF18, TNFRSF19, TNFRSF1B, TNFSF10, TNFSF14, TNFSF9, TNIP1, TNIP3, TNNT1, TNS1, TNS4, TP53I3, TPH1, TPPP3, TRABD2A, TRAF1, TRAPPC9, TRIM14, TRIM22, TRIM29, TRIM47, TRIM55, TRIM6, TRIM73, TRIM74, TRIM9, TRMT1, TRPA1, TRPM8, TSACC, TSGA10IP, TSHR, TSKS, TSPAN1, TSPAN10, TSPAN18, TSPAN2, TSPAN7, TSPAN9, TSPEAR, TSPOAP1, TSTD1, TTC22, TTLL7, TTYH3, TUBA1A, TUBA1B, TUBA4A, TUBB3, TUFT1, TXK, TXNRD1, U2SURP, UCN2, UCP2, UGT1A6, UGT3A2, ULBP2, UNC5A, UPK1B, UPK3B, UQCRHL, USH1C, USP36, VAMP5, VANGL2, VDR, VGF, VIM, VIT, VKORC1, VNN1, VNN2, VSIG8, VSIR, VSNL1, VSTM1, VSTM2L, VTCN1, VWA1, VWA2, VWA3A, VWA3B, VWA7, VWCE, VWDE, WAC, WDR43, WDR72, WLS, WNK4, WNT4, WNT5A, WNT6, WNT7A, WNT9A, WSCD1, WSCD2, WT1, XAF1, XDH, XKR4, XXYLT1, XYLT1, YPEL1, ZBBX, ZBP1, ZBTB43, ZBTB8B, ZC3H12A, ZDHHC11, ZDHHC22, ZEB2, ZFP36L1, ZG16, ZMAT1, ZMYND10, ZNF177, ZNF208, ZNF239, ZNF365, ZNF385A, ZNF385C, ZNF469, ZNF486, ZNF560, ZNF696, ZNF703, ZNF777, ZNF837, ZNF878, ZNF99, ZP1

Column: 12885_2025_15280_MOESM1_ESM.xlsx-S1-Unnamed_7
Genes (1872): AADAC, ABAT, ABCA5, ABCB1, ABCB5, ABCC3, ABCD1, ABCG1, ABHD14B, ABLIM3, ABTB2, ACAT2, ACKR3, ACLY, ACP7, ACSBG1, ACSL5, ACTBL2, ACTG2, ACY1, ADAM12, ADAM19, ADAMTS1, ADAMTS10, ADAMTS14, ADAMTS15, ADAMTS7, ADAMTS8, ADAMTS9, ADAP2, ADCY5, ADCY7, ADGRB1, ADGRB2, ADGRF4, ADGRG1, ADGRG2, ADGRL3, ADM2, ADORA1, ADRA1B, ADRA2A, ADRA2C, ADRB2, AEN, AFAP1L1, AFAP1L2, AGR2, AGR3, AGRN, AHRR, AKAP19, AKAP6, AKR1B10, AKR7A3, ALB, ALDH1A1, ALDH1L2, ALDH4A1, ALDOC, ALKAL2, ALOX12B, ALOX15, ALOX5AP, ALOXE3, ALPL, AMDHD1, AMDHD2, AMH, AMIGO2, AMOTL2, AMPH, AMTN, AMY1A, AMY1B, AMY1C, ANGPT1, ANGPT4, ANK1, ANK2, ANKLE1, ANKRD1, ANKRD23, ANKRD24, ANKRD35, ANKRD36, ANKRD36C, ANKRD53, ANO2, ANXA6, ANXA8, ANXA8L1, AOC1, AOC2, AOC3, AOX1, APC2, APCDD1, APCDD1L, APLN, APLNR, APOA1, APOBEC3B, APOE, APOL3, AQP1, AQP3, AQP5, ARAP3, ARC, AREG, ARHGAP24, ARHGAP31, ARHGAP4, ARHGAP42, ARHGDIG, ARHGEF4, ARHGEF40, ARHGEF6, ARL4C, ARLN, ARMC3, ARMH1, ARMH4, ARRDC4, ARSA, ASB2, ASCC1, ASIC2, ASIC4, ASL, ASPG, ASPNAT, ATF3, ATG16L2, ATOH8, ATOSB, ATP10A, ATP10B, ATP2A3, ATP2B2, ATP6V1B1, ATP6V1C2, ATP8A2, ATP8B3, ATXN7L1, AVIL, AVPI1, AVPR1B, AVPR2, AXL, B3GALT1, B3GNT7, B4GALNT2, BAALC, BAAT, BATF2, BATF3, BBOX1, BCAR3, BCHE, BCL2, BCL3, BDH1, BDKRB2, BDNF, BEAN1, BEND4, BEND5, BEST1, BEST2, BEST4, BEX1, BGN, BHMT, BICDL2, BIK, BIRC3, BIRC7, BLNK, BLOC1S1, BLOC1S6, BMF, BMP1, BMP3, BPIFB4, BRINP1, BTBD19, BTBD3, BTBD8, BTD, BTNL9, C14orf132, C16orf86, C19orf38, C1orf162, C2CD4C, C2orf66, C3, C3orf80, C5AR1, C6orf15, C6orf163, C6orf52, C7orf57, C9orf152, CA3, CA9, CABP1, CACNA1E, CACNA1H, CACNG7, CADM2, CADPS, CALCA, CALHM3, CALHM5, CALML6, CALY, CAMK4, CAPG, CAPN9, CAPS, CAPSL, CARD11, CARD9, CARMIL2, CASP14, CASR, CASS4, CASTOR1, CATSPER1, CAV1, CAVIN1, CAVIN3, CBARP, CBLL1, CBLN2, CBY3, CCDC136, CCDC137, CCDC146, CCDC152, CCDC160, CCDC170, CCDC187, CCDC30, CCDC61, CCDC62, CCDC74A, CCDC85A, CCDC89, CCIN, CCL2, CCL20, CCL26, CCL5, CCM2L, CCN4, CCND1, CCNYL1, CD151, CD164L2, CD177, CD22, CD276, CD300LB, CD34, CD37, CD38, CD40, CD44, CD55, CD69, CD70, CD82, CDA, CDC25B, CDC42EP1, CDC50A, CDH12, CDH23, CDH26, CDHR1, CDK15, CDKL3, CDKN2AIP, CDKN2B, CDKN2D, CDSN, CEBPA, CEBPB, CEBPD, CEL, CEMIP, CENPI, CES4A, CFAP100, CFAP119, CFAP126, CFAP206, CFAP276, CFAP45, CFAP53, CFAP54, CFAP61, CFAP70, CFAP73, CFAP77, CFAP90, CFB, CFH, CFI, CGB1, CGB2, CGB3, CGB5, CGB8, CGNL1, CH25H, CHAD, CHCHD6, CHD5, CHGA, CHI3L1, CHODL, CHRM4, CHRNA1, CHST1, CHST12, CHST2, CIITA, CILP, CIMAP3, CIMIP2C, CITED1, CITED2, CKLF, CKLF-CMTM1, CKMT2, CLCN1, CLCNKA, CLDN1, CLDN16, CLDN2, CLDN3, CLDN7, CLGN, CLIC3, CLIC5, CLN8, CLSTN2, CLU, CMBL, CMKLR1, CMPK2, CMTM3, CNFN, CNGB1, CNKSR1, CNN1, CNPY4, CNTFR, CNTN1, CNTNAP1, COCH, COL11A1, COL13A1, COL16A1, COL18A1, COL1A1, COL1A2, COL21A1, COL23A1, COL25A1, COL27A1, COL28A1, COL2A1, COL3A1, COL4A5, COL4A6, COL5A1, COL5A2, COL6A3, COL7A1, COL8A1, COL9A2, COLGALT2, COMMD4, COMMD5, COMTD1, CORIN, CORO1A, CORO6, COTL1, COX7C, COXFA4L3, CP, CPAMD8, CPE, CPLX1, CPLX3, CPM, CPQ, CPXM2, CRB2, CREB3L1, CREB5, CRIP1, CRLF1, CSDC2, CSF1, CSF1R, CSRNP3, CST6, CTH, CTHRC1, CTNND2, CTSF, CTSS, CTSV, CX3CR1, CXCL1, CXCL10, CXCL12, CXCL14, CXCL2, CXCL3, CXCL5, CXCL6, CXCL8, CXorf49, CXorf49B, CYB561D2, CYBA, CYGB, CYP1A2, CYP21A2, CYP24A1, CYP26B1, CYP27B1, CYP4B1, CYP4F11, CYP4X1, CYS1, CYTIP, DAAM2, DAB2, DAPK1, DAPL1, DAW1, DCDC1, DCDC2B, DCLK2, DDC, DDIT4, DDIT4L, DDN, DDX21, DEFB4A, DEFB4B, DEGS2, DENND3, DENND6B, DEPP1, DERL3, DHRS1, DHRS3, DIAPH2, DIO2, DISP2, DIXDC1, DKK1, DKK2, DLGAP1, DLX2, DMBT1, DMBX1, DMD, DMGDH, DNAAF1, DNAH10, DNAH12, DNAH3, DNAH7, DNAI1, DNAI7, DNAJB13, DNAJC15, DNAJC2, DNAJC22, DNALI1, DNASE1L1, DND1, DNM1, DNMT3B, DNPH1, DOCK2, DOK3, DPF3, DPP4, DPYSL3, DQX1, DRAXIN, DRC5, DSCAML1, DSE, DUOXA1, DUSP19, DUSP2, DUSP23, DUSP3, DUSP4, DUSP5, DYNLT4, DZIP1, EBI3, ECEL1, ECM1, EDAR, EDIL3, EDN1, EDNRA, EDNRB, EFCAB12, EFEMP1, EFEMP2, EFNB3, EGFL6, EGR2, EGR3, EHBP1L1, EIF4E1B, EIF4E3, ELAPOR2, ELMO1, ELP5, EMG1, EMID1, EMP1, EMP2, ENAH, ENDOU, ENG, ENKUR, ENO2, ENTPD3, ENTPD8, EOMES, EPAS1, EPHA3, EPHA5, EPHB2, EPHB6, EPHX2, EREG, ERICH3, ESF1, ESM1, ETS1, ETV1, ETV4, ETV5, ETV7, EVPLL, EXOC3L4, EXPH5, EXTL2, EYA2, F2R, F3, FADS2, FAHD2A, FAM124A, FAM167A, FAM194C, FAM216A, FAM229B, FAM24B, FAM3C, FAM43A, FAM43B, FAM81B, FAM89B, FANK1, FAP, FAS, FAT2, FBLN2, FBN1, FBXO15, FBXO2, FBXW10, FBXW10B, FCGBP, FCMR, FCRL6, FER1L5, FFAR4, FGF2, FGF22, FGF9, FGFBP1, FHAD1, FHOD3, FIBCD1, FJX1, FKBP10, FKBP1B, FKBP7, FLI1, FLNC, FLRT2, FLRT3, FMC1, FMN1, FMO4, FMO5, FN1, FNDC11, FNDC4, FNTB, FOLR1, FOLR3, FOSB, FOSL1, FOXB1, FOXD4, FOXD4L1, FOXD4L4, FOXE1, FOXF2, FOXJ1, FOXS1, FPR1, FREM1, FRMPD1, FRMPD2, FRRS1, FST, FTCD, FTCDNL1, FTH1, FUCA1, FUOM, FXYD2, FXYD3, FXYD5, FXYD6, G0S2, GAB2, GADD45A, GADL1, GAL, GAL3ST3, GALNT14, GALNT8, GAMT, GAREM1, GARIN1B, GAS1, GAS6, GAS7, GASK1B, GATA2, GATA5, GCHFR, GCK, GCM1, GDA, GDF15, GDF6, GDNF, GDPD2, GFPT2, GFRA1, GGT5, GGT6, GIPC3, GIPR, GJA1, GJB2, GJB5, GJB7, GK, GLIPR2, GLYCTK, GNA15, GNG2, GNG7, GOLGA7B, GOLGA8N, GOLGA8O, GPA33, GPATCH4, GPC2, GPC5, GPER1, GPNMB, GPR132, GPR141, GPR15LG, GPR162, GPR17, GPR35, GPR68, GPR84, GPR87, GPRC5A, GPRC5B, GPRIN3, GPSM3, GPX3, GRAMD4, GREB1L, GRID1, GRIK2, GRIK5, GRIN2B, GRIN2D, GRK3, GRM1, GSN, GSTT2, GSTT2B, GUCA2B, GUCY1A1, GUCY1B1, H1-0, H2AC13, H3C14, H3C15, HAND1, HAPLN1, HAPLN3, HAVCR2, HCAR2, HCK, HCN1, HECW1, HEPHL1, HES1, HEY1, HEY2, HHAT, HHIP, HIGD1B, HIVEP3, HLA-DMA, HLA-DPB1, HLF, HMCN1, HMG20B, HMGA1, HMGCLL1, HMGCR, HMGCS1, HMOX1, HNMT, HOGA1, HOXB9, HOXC13, HOXC8, HP, HPCAL4, HPD, HPGD, HPN, HPX, HRH4, HRK, HS3ST5, HSD17B8, HSF4, HSPA2, HSPB7, ICAM1, ICAM2, ID2, ID3, ID4, IDH2, IDO1, IDUA, IER3, IFI16, IFI27, IFI27L1, IFI27L2, IFI44L, IFI6, IFIT1, IFIT3, IFITM1, IFNL1, IFNL3, IFRD1, IGDCC4, IGF1, IGF2, IGFBP5, IGFBP6, IGFBP7, IGFL3, IGFN1, IGSF3, IGSF9, IL12A, IL15RA, IL17C, IL17F, IL18, IL19, IL1A, IL1R1, IL1R2, IL1RAPL2, IL20RA, IL22RA1, IL32, IL4I1, IL4R, IL6, ILDR2, INHBA, INHBC, INHBE, INPP4B, INSM1, INSYN2B, IRAK1BP1, IRAK2, IRAK3, IRX5, ISLR, ITGA11, ITGA5, ITGAM, ITGB2, ITGB3, ITGB6, ITIH5, IVNS1ABP, IZUMO4, JAK3, JAKMIP2, JDP2, JPH2, JUP, KANK4, KANTR, KBTBD12, KCNA7, KCNAB2, KCNAB3, KCNB1, KCNE1, KCNE3, KCNH3, KCNJ12, KCNJ13, KCNJ14, KCNJ16, KCNJ2, KCNMA1, KCNN1, KCNN4, KCNQ4, KCNV1, KCTD7, KDELR3, KDR, KIF12, KIF21B, KIF6, KISS1R, KLF10, KLF15, KLF5, KLHDC9, KLHL32, KLHL4, KLK10, KLKB1, KREMEN2, KRT15, KRT4, KRT78, KRT81, KRT83, KRT86, KRTAP5-2, KSR2, LAD1, LAMA1, LAMA3, LAMA4, LAMB1, LAMB3, LAMC2, LAMP3, LBH, LCA5L, LCK, LCN2, LDHD, LDLR, LDLRAD1, LDLRAD2, LDLRAD4, LEMD1, LFNG, LGALS1, LGALS4, LGMN, LGR5, LGR6, LHX1, LIAS, LIF, LIMA1, LIMD2, LIMS1, LIX1, LMCD1, LMNB1, LMNTD2, LOC102723475, LOXL1, LOXL4, LPAR3, LPCAT2, LPXN, LRATD1, LRATD2, LRMDA, LRP1, LRP2BP, LRP4, LRRC15, LRRC17, LRRC37B, LRRC45, LRRC4B, LRRC69, LRRC7, LRRC74B, LRRN4CL, LRRTM3, LRTM3, LSP1, LST1, LTA, LTB, LTBP1, LTBP3, LTBP4, LTC4S, LTF, LY6G5C, LY6G6C, LY6K, LY75-CD302, MAB21L3, MAB21L4, MACROD2, MADCAM1, MAFK, MAG, MAGEB17, MAGI3, MAGIX, MALL, MAN1A1, MAP10, MAP1B, MAP1LC3C, MAP2, MAP3K7CL, MAP7D2, MAPK10, MAPK15, MAPK8, MARCKS, MARCKSL1, MASP1, MATR3, MB, MB21D2, MBNL2, MBOAT2, MCEMP1, MCOLN2, MCU, MDFI, MDM4, MED29, MEF2B, MEFV, MEGF10, MEGF6, MELTF, MEOX1, MET, METTL9, MFAP2, MFSD2A, MFSD2B, MFSD6, MFSD6L, MGLL, MGST1, MICAL2, MICB, MILR1, MISP3, MITF, MIX23, MLLT11, MME, MMP1, MMP10, MMP11, MMP13, MMP14, MMP2, MMP23B, MMP28, MMP7, MOBP, MOK, MORN3, MOXD1, MPND, MPPED2, MRC1, MRC2, MRNIP, MROH6, MSANTD3-TMEFF1, MSC, MSR1, MST1, MST1R, MT-ND1, MT1F, MT2A, MTCL3, MTMR11, MTNR1A, MTURN, MUC22, MUC3A, MUC4, MUC5AC, MUCL3, MVK, MX1, MXRA8, MYADM, MYBPHL, MYCL, MYCN, MYEOV, MYH3, MYL9, MYLK2, MYO15B, MYO3B, MYO7B, MYOM3, MYPN, MYZAP, NAALAD2, NAALADL2, NACAD, NAMPT, NATD1, NAV2, NAV3, NBPF19, NCCRP1, NCDN, NCF1, NCK1, NCK2, NCKAP5, NCMAP, NCOA7, NDST3, NDUFAF2, NEB, NECTIN4, NEDD8-MDP1, NEDD9, NEK7, NES, NEURL1B, NEURL3, NEUROD2, NFAM1, NFATC2, NFE2, NFKB2, NFKBIE, NHSL2, NIBAN1, NICN1, NID1, NID2, NIFK, NIPAL4, NKAIN4, NKAPD1, NKD2, NKPD1, NLGN3, NLRC4, NLRC5, NLRP9, NME3, NME8, NMUR2, NNMT, NOD2, NODAL, NOG, NOS1, NOTUM, NOX4, NOX5, NOXA1, NOXRED1, NPAS2, NPAS3, NPC1L1, NPFF, NPIPA5, NPIPA7, NPIPB11, NPIPB2, NPIPB3, NPIPB4, NPIPB6, NPIPB8, NPIPB9, NPNT, NPR3, NPTX1, NPY1R, NPY4R, NR1D1, NR1I2, NR2F1, NR4A3, NRAP, NREP, NRP2, NRSN2, NSRP1, NT5E, NTM, NTRK2, NTSR1, NUDT8, NWD1, NYAP1, NYAP2, OAS2, OAS3, OASL, OBSCN, OLFM1, OLFM3, OLFML2A, OLFML2B, OLFML3, OLIG3, OPN3, OPN4, OR12D2, ORAI2, ORM1, OVGP1, OVOL3, OXTR, P2RX6, P3H2, P3H3, P4HA3, PADI1, PADI2, PADI3, PALM2AKAP2, PALMD, PAMR1, PAOX, PAPLN, PAPPA, PAQR6, PAQR8, PAX6, PBXIP1, PCDH15, PCDH17, PCDH18, PCDH9, PCDHAC1, PCDHGB7, PCDHGC3, PCDHGC4, PCDHGC5, PCED1B, PCK1, PCOLCE, PCP2, PCSK9, PCYOX1L, PDE11A, PDE3A, PDE4A, PDE4B, PDE6G, PDGFRB, PDLIM7, PDPN, PDZK1, PDZK1IP1, PECAM1, PEX10, PGAP3, PGCKA1, PGGHG, PHF21B, PHF24, PHGDH, PHLDA1, PHLDB1, PHOSPHO1, PHTF1, PHYHIPL, PI16, PI3, PIERCE1, PIK3AP1, PIP5KL1, PITX1, PIWIL4, PKIA, PLA2G4B, PLA2G4C, PLAC1, PLAC8L1, PLAT, PLAU, PLCB4, PLCD1, PLCG2, PLCL1, PLCL2, PLD5, PLD6, PLEK2, PLEKHA4, PLEKHB1, PLEKHG4B, PLEKHN1, PLEKHS1, PLIN5, PLK3, PLK5, PLOD1, PLPP4, PLTP, PLVAP, PLXNA4, PMEPA1, PNCK, PNMA3, PNMA6A, PNMT, PNPLA3, PORCN, POTEG, PPARGC1A, PPIF, PPM1E, PPM1J, PPP1R14D, PPP1R15A, PPP1R18, PPP1R3C, PPP1R3G, PPP4R4, PRAP1, PRCP, PRDM1, PRDM12, PRELID3A, PRELP, PRIMA1, PRKAG2, PRKCG, PRLH, PROC, PROCR, PRODH, PROK1, PROSER2, PROX1, PRPF38B, PRR15L, PRR22, PRR29, PRRT3, PRRX1, PRSS2, PRSS27, PRSS53, PSCA, PSD, PSD3, PSG1, PSG11, PSG2, PSG3, PSG4, PSG5, PSG7, PSG8, PSG9, PSMB9, PSTPIP1, PSTPIP2, PTAFR, PTGDR2, PTGDS, PTGER2, PTGES, PTGES3L-AARSD1, PTGS2, PTHLH, PTK2B, PTMS, PTN, PTPN5, PTPRB, PTPRC, PTPRD, PTPRH, PTPRQ, PTPRR, PTRH1, PTX3, PWWP3B, PYCR3, PYGM, QPCT, QPRT, QRFPR, R3HDM4, R3HDML, RAB11FIP4, RAB15, RAB26, RAB27B, RAB38, RAB3B, RAB3IL1, RAB41, RAB42, RAC2, RAMP1, RARB, RARRES1, RASA3, RASD1, RASGEF1B, RASL10B, RASSF1, RASSF10, RASSF2, RASSF9, RBM12, RBP1, RBP2, RCAN3, RCBTB2, REC8, RERG, REV3L, RGS16, RGS4, RGS5, RGS6, RHPN1, RIC3, RIMS3, RIPOR1, RND2, RND3, RNF121, RNF145, RNF146, RNF182, RNF207, RNF25, RNF6, RNMT, ROR2, ROS1, RPGRIP1, RPL23, RPL31, RPS21, RPS26, RRS1, RSAD2, RSL1D1, RSPH10B2, RSPH4A, RSPH6A, RSPO2, RSPO3, RSPO4, RTBDN, RTN2, RTN4RL2, RTP4, RUSF1, S100A3, S100A5, S100A7, S100A7A, S100A8, S100A9, S1PR1, SAA1, SAA2, SAA2-SAA4, SAA4, SACK1C, SACK1E, SAMD14, SAP25, SAT1, SATB1, SBK1, SBNO2, SCART1, SCD, SCG2, SCGB1D2, SCIN, SCN11A, SCN2B, SCN3B, SCN9A, SCNN1B, SCNN1G, SCRN2, SDS, SEC14L2, SEC16B, SECTM1, SELENBP1, SELENOM, SELENOP, SEMA4F, SEMA5A, SEMA5B, SEMA6D, SENP3, SERPINA3, SERPINA9, SERPINB5, SERPINB7, SERPINB9, SERPINE1, SERPINE2, SFRP1, SFRP2, SFRP4, SFTPD, SGCD, SH2B2, SH2B3, SH2D5, SH2D6, SH3BP1, SH3PXD2A, SH3RF3, SHANK2, SHB, SHE, SHISA9, SHISAL1, SHOC1, SIDT1, SIGLEC15, SLAMF8, SLC12A3, SLC12A8, SLC14A1, SLC14A2, SLC15A2, SLC15A3, SLC16A12, SLC16A2, SLC16A3, SLC16A8, SLC1A1, SLC22A2, SLC22A3, SLC22A31, SLC24A3, SLC25A48, SLC26A2, SLC26A7, SLC26A9, SLC27A2, SLC27A5, SLC28A3, SLC2A12, SLC2A6, SLC33A2, SLC35F1, SLC35F3, SLC36A1, SLC37A4, SLC38A4, SLC38A5, SLC38A8, SLC39A8, SLC3A2, SLC40A1, SLC43A1, SLC43A2, SLC43A3, SLC44A5, SLC46A2, SLC47A2, SLC49A3, SLC4A1, SLC4A5, SLC4A8, SLC5A4, SLC5A5, SLC67A1, SLC6A12, SLC6A13, SLC6A16, SLC6A20, SLC6A3, SLC7A3, SLC9A3, SLCO1B1, SLCO2A1, SLCO2B1, SLCO4A1, SLCO4C1, SLIT3, SLITRK1, SLITRK6, SLN, SLX1A, SLX1B, SMAD3, SMARCD1, SMIM10L2A, SMIM10L2B, SMIM43, SMN1, SMOC1, SMOC2, SMPD3, SMPDL3B, SMTNL2, SNAI1, SNAPC1, SNCB, SNN, SNRPD2, SNURF, SOCS2, SOCS3, SOD2, SOD3, SORBS1, SORBS2, SORBS3, SORCS1, SORCS2, SOST, SOX4, SOX5, SOX6, SOX9, SP6, SPACA6, SPAG4, SPANXN3, SPARC, SPATA31E1, SPATA32, SPATA46, SPATA9, SPDEF, SPEG, SPEM2, SPHK1, SPIB, SPINT1, SPIRE1, SPMIP4, SPRED3, SPRY4, SPSB1, SPSB4, SPTB, SPTLC2, SPTSSB, SQSTM1, SREBF1, SRGAP3, SRMS, SRPK3, SRPX2, SRRM5, SSC5D, SSUH2, ST6GAL2, ST6GALNAC1, ST6GALNAC5, ST8SIA5, STAC, STAC2, STARD4, STARD8, STAT4, STAT5A, STC1, STEAP1, STEAP3, STEAP4, STK10, STK32A, STMN1, STRA6, STUM, STX11, STXBP6, SULT1A1, SUSD2, SV2A, SVOPL, SYCP2L, SYNE1, SYNJ2BP-COX16, SYNPO2L, SYT10, SYT5, SYT8, SYTL1, SYTL5, TAC3, TACR2, TAF2, TAMALIN, TANK, TAS2R5, TAT, TAX1BP3, TBC1D16, TBXAS1, TC2N, TCF7, TCIM, TCN2, TEKT1, TEKT2, TEKT4, TEKTIP1, TENM4, TENT5C, TEX101, TGFBI, TGFBR1, TGIF2-RAB5IF, TGM2, TGM4, THAP9, THBS3, THEMIS2, THRSP, THSD4, THSD7A, TIAM2, TIGD3, TIMM8B, TINAGL1, TK2, TLCD3A, TLE6, TLL1, TLL2, TLR4, TM7SF2, TMCC2, TMED7-TICAM2, TMEM100, TMEM107, TMEM119, TMEM125, TMEM129, TMEM141, TMEM14A, TMEM151A, TMEM154, TMEM163, TMEM178A, TMEM178B, TMEM225B, TMEM236, TMEM37, TMEM45A, TMEM92, TMPRSS15, TMPRSS2, TMSB15A, TMT1A, TMTC1, TNF, TNFAIP2, TNFAIP3, TNFAIP6, TNFRSF11B, TNFRSF13C, TNFRSF14, TNFRSF18, TNFRSF19, TNFRSF1B, TNFSF10, TNFSF14, TNFSF9, TNIP1, TNIP3, TNNT1, TNS1, TNS4, TP53I3, TPH1, TPPP3, TRABD2A, TRAF1, TRAPPC9, TRIM14, TRIM22, TRIM29, TRIM47, TRIM55, TRIM6, TRIM73, TRIM74, TRIM9, TRMT1, TRPA1, TRPM8, TSACC, TSGA10IP, TSHR, TSKS, TSPAN1, TSPAN10, TSPAN18, TSPAN2, TSPAN7, TSPAN9, TSPEAR, TSPOAP1, TSTD1, TTC22, TTLL7, TTYH3, TUBA1A, TUBA1B, TUBA4A, TUBB3, TUFT1, TXK, TXNRD1, U2SURP, UCN2, UCP2, UGT1A6, UGT3A2, ULBP2, UNC5A, UPK1B, UPK3B, UQCRHL, USH1C, USP36, VAMP5, VANGL2, VDR, VGF, VIM, VIT, VKORC1, VNN1, VNN2, VSIG8, VSIR, VSNL1, VSTM1, VSTM2L, VTCN1, VWA1, VWA2, VWA3A, VWA3B, VWA7, VWCE, VWDE, WAC, WDR43, WDR72, WLS, WNK4, WNT4, WNT5A, WNT6, WNT7A, WNT9A, WSCD1, WSCD2, WT1, XAF1, XDH, XKR4, XXYLT1, XYLT1, YPEL1, ZBBX, ZBP1, ZBTB43, ZBTB8B, ZC3H12A, ZDHHC11, ZDHHC22, ZEB2, ZFP36L1, ZG16, ZMAT1, ZMYND10, ZNF177, ZNF208, ZNF239, ZNF365, ZNF385A, ZNF385C, ZNF469, ZNF486, ZNF560, ZNF696, ZNF703, ZNF777, ZNF837, ZNF878, ZNF99, ZP1
